Paper: PMC9891425
Source: Rummagene, which extracts columns of genes from supplementary tables. Genes are given as human symbols even where the study used another organism, and not in the table's order.

Column: keac385_supplementary_data.docx-0-Gene
Caption: cDNA synthesis and qRT-PCR were performed as previously described [24] with gene specific primers (**Supplementary Table S1**)  Click here for additional data file
Genes (19): TNFRSF1B, NFKBIZ, CSF3, IL1A, CXCL8, HMBS, IL6, RPLP0, IL23A, MMP3, CCL8, PTGS2, TNFRSF1A, ELF3, MMP12, MMP10, CEBPB, NFKBIA, CXCL5
